Source: Rummagene, which extracts columns of genes from supplementary tables. Genes are given as human symbols even where the study used another organism, and not in the table's order.

Genes (13): ANKIB1, CAMSAP1, CDYL, HDGFL3, HIPK3, MAGI1, MED13L, NFIX, SLC8A1, TULP4, UNC79, ZNF609, ZNF827
Column: elife-58478-supp2.xlsx-Supplementary_file_2a-Unnamed_5
Caption: circTULP4, circSLC8A1, circZNF609, circHDGFRP3, circMAGI, circRMST, circZNF827, circANKIB1, circMED13L, circCDYL, circUNC79, circHIPK3, circNFIX, circCAMSAP1 (**Supplementary file 2a**)  Lists of candidate circRNAs, differentially regulated genes upon circZNF827 knockdown, oligonucleotides and antibodies used in the study.(a) List of circRNA candidates selected for knockdown in L-AN-5 cells and their respective mouse homologues. (b) List of differentially regulated genes (>2 fold change, p<0.05) assessed by nanoString hybridization (+/- BrU labeling), when comparing control (Irr) vs. circZNF827 knockdown (+/- RA). (c-e) List of oligonucleotides used in the study. (f) List of antibodies used in the study

Paper: PMC7657652
